Paper: PMC11377409
Gene lists read by software from the paper's tables and supplementary files (Rummagene). Names were converted to human gene symbols, whatever the organism studied; row order is not kept.

Column: 12672_2024_1292_MOESM1_ESM.xlsx-Sheet1-gene
Genes (36): APOH, APP, CCND2, COL3A1, COL5A2, CXCL6, FGFR1, FSTL1, ITGAV, JAG1, JAG2, KCNJ8, LPL, LRPAP1, LUM, MSX1, NRP1, OLR1, PDGFA, PF4, PGLYRP1, POSTN, PRG2, PTK2, S100A4, SERPINA5, SLCO2A1, SPP1, STC1, THBD, TIMP1, TNFRSF21, VAV2, VCAN, VEGFA, VTN
